Paper: PMC8127867
Source: Rummagene, which extracts columns of genes from supplementary tables. Genes are given as human symbols even where the study used another organism, and not in the table's order.

Column: v1.xml-Table_1-Unnamed_0
Genes (14): ASNS ATF3 CARS1 CDKN1A CEBPG CHAC1 CTH DDIT3 GADD45A PPP1R15A RNF19B TRIB3 TXNIP WDR45

Column: v1.xml-Table_3-Gene
Genes (31): AGR2 ATP2C2 CBLC CDH1 CLDN3 CLDN4 CLDN7 CRB3 DLG3 EPB41L4B EPCAM EPS8L1 EVPL F11R KRT18 LAD1 LCN2 MACC1 MARVELD3 MISP MST1R PLS1 SFN SH3D19 SPINT1 SPINT2 ST14 TJP3 TMC4 TMC5 TNK1
